Paper: PMC3937209
Gene lists read by software from the paper's tables and supplementary files (Rummagene). Names were converted to human gene symbols, whatever the organism studied; row order is not kept.

Column: 1471-2172-15-3-S10.xlsx-Top50_BM-Gene_Symbol; 1471-2172-15-3-S10.xlsx-Ark1-Gene_Symbol
Caption: specific B-cell atlas was generated from the BM and tonsil tissue [see Additional files **10**]  Additional file 10Gene specific B-cell atlas in BM. Significantly up-regulated genes in normal B-cell subsets from BM were generated by a 2-way ANOVA model, including donor and B-cell subsets. Up-regulated genes in each B-cell subset compared to the rest were created (fold change > 2, FDR p-values below 0.05). The top 50 from this list are presented in accordance to p-value. (XLSX 39 kb)  Click here for file
Genes (257): ABCB1 ABCB4 ACAP1 ACSM3 ADA ADAM19 ADAM23 ADAM28 ADARB1 ADGRE2 AEBP1 AIM2 AKAP12 ALOX5 AMIGO2 AMPD1 ANGPTL1 ANK3 ANXA2R ARHGAP24 ARL8A ARPP21 ASF1B AURKB BACE2 BAHCC1 BANK1 BCL2 BEST3 BHLHE41 BIRC3 BMP3 BMP6 BRCA1 BTBD3 BTLA BUB1 C1orf21 CADPS2 CBLB CCDC191 CCNA2 CCR6 CCR7 CD109 CD180 CD1C CD22 CD24 CD34 CD72 CD80 CDC42SE1 CDC45 CDCA7 CDK6 CEMIP CEMIP2 CHAF1B CIT CLEC17A CLMB CLPTM1L COBLL1 COL19A1 COL4A3 CR1 CREB3L2 CRYM CTHRC1 CTSH CTTN CYGB DEPDC1B DERL3 DNAJB9 DNASE1L3 DNMT3B DNTT DOP1B DPEP2 DTX1 E2F2 E2F7 E2F8 ELL3 ENAM ERG ERLEC1 ERN1 ETS1 ETS2 EXO1 FAAH2 FADS2 FAM114A1 FANCI FBXO16 FCER2 FCMR FCRL1 FCRL3 FCRLA FKBP11 FKBP14 FNDC3A FNDC5 FRZB GAPT GAS7 GCNT2 GCSAM GNG3 GPR183 GRAP2 GUCY1A1 HACD1 HCK HDLBP HERPUD1 HID1 HIP1 HLA-DMB HLA-DOB HMGB3 HMHB1 HPS4 HSPA5 HVCN1 IKZF2 IL4R IL7 INPP5F ITGA8 ITGB7 KCNIP2 KCNN4 KIF15 KIF21A KIF23 KIF4A KNL1 LARGE1 LBH LDLRAD4 LEF1 LHFPL6 LIX1 LYN MAP3K8 MCOLN2 MEI1 MKI67 MME MNS1 MTSS1 MYBPC2 MYLK MYO18A MYO1B MYO1C MYO1D MYO5C NCAM2 NEIL3 NETO1 NIBAN3 NSD2 OSBPL10 OSTN P4HA2 PAG1 PARM1 PBK PCDH9 PDIA5 PDK1 PERP PIK3IP1 PLEKHG7 PLPP5 PON2 PPFIBP1 PPFIBP2 PPP1R14A PRDM1 PRKCH PTPN6 PTPRC PTPRJ RACGAP1 RAG1 RAG2 RASGRP3 RGS13 RIC3 RIPOR2 RRBP1 RTKN2 RUMY4 S1PR1 SBSPON SCHIP1 SCIMP SCML2 SCRN1 SDC1 SEC14L1 SEL1L SEL1L3 SELENOS SH2D4B SHCBP1 SIGLEC6 SKAP1 SLA SLC22A17 SLC38A11 SLC41A2 SLC7A3 SMARCA4 SOCS2 SP110 SP140 SPAG4 SPATS2 SPIB SSPN STAMBPL1 STAT6 SWAP70 SYK SYT17 TCF7L2 TCL1A TCTN1 TENT5C TEX9 TFEC TLR10 TMPRSS15 TRAF3IP3 TRIB2 TTLL7 TXNDC11 UBASH3B UCP2 UHRF1 VPREB1 VSIG10 WASF1 WEE1 WIPI1 ZEB2 ZMIZ1 ZNF215 ZNF318

Column: 1471-2172-15-3-S11.xlsx-Top50_in_tonsils_U133-Gene_Symbol
Caption: atlas was generated from the BM and tonsil tissue [see Additional files 10 and **11**]  Additional file 11Gene specific B-cell atlas in Tonsils. Significantly up-regulated genes in normal B-cell subsets from tonsils were generated by a 2-way ANOVA model, including donor and B-cell subsets. Up-regulated genes in each B-cell subset compared to the rest were created (fold change > 2, FDR p-values below 0.05). The top 50 from this list are presented in accordance to p-value  Click here for file
Genes (156): ABCB1 ACP5 AFF2 AHNAK ALDH1L2 ANLN ANTXR2 APP ARHGAP9 ARL6IP5 ASPM B9D1 BCL6 BHLHE40 BHLHE41 BRWD1 BTLA CAMK2B CAPG CAV1 CCDC88A CCL5 CCNB2 CCR6 CD1C CD44 CD55 CD72 CDC20 CDCA3 CDCA7 CDH1 CDK1 CENPE CKAP2 CR1 CYSLTR1 DEF8 DEPDC1 DEPDC1B DERL3 DNMT3A DPPA4 DQX1 E2F8 ERLEC1 ESAM ESCO2 FBXO43 FCER2 FCGR2C FCMR FCRL1 FGD6 FNDC1 FNDC3B GPR155 GTSE1 H2AZ1 HID1 HLA-E HLA-F HMCES HMGB3 HSPA6 IFNGR1 IRAG2 IRF4 ITGAM ITM2C KANK2 KIF14 KIF2C LAIR1 LARP1B LMO2 LOXL2 LPP MAD2L1 MANF MARCKSL1 METAP2 MKI67 MME MOB1B MOB3B MTA3 MYBPC2 MZB1 NCR3 NDUFA2 NEIL2 NEIL3 NIBAN1 NLRP4 NT5E NUSAP1 PARP14 PARP15 PBK PDE7B PDIA5 PDIA6 PGGHG PHF6 PIK3IP1 PIP4K2A PLAC8 PLEKHO1 PMEPA1 PNKD PPIB PRC1 PREX1 PTPRK RAD51 RGS13 RNASE6 RNASET2 S100A4 S1PR1 SAMD12 SCML1 SCN3A SDC1 SEC61A1 SEC61B SELENOK SELENOS SEMA4A SIAH2 SIGLEC6 SLAMF7 SLCO3A1 SMARCA4 SPART SPC24 SPRY1 SYPL1 TFDP1 TMC8 TMED2 TMEM273 TOP2A TRAM1 TRIB1 TUBA1C TUBB TUBB3 TUBB4B TXNIP VDR WFS1 XBP1 YBX3 ZBTB18

Column: 1471-2172-15-3-S6.docx-0-IRF4
Caption: was first examined by the narrow set of previously used genes [see Additional file **6**]  Additional file 6Expression of selected genes between two protocols on the Exon array. Table S1. Expression value of seven selected genes between NuGen and the Ambion protocol on the Exon array. RNA was extracted from the same four CCL (KMM-1, OPM-2, SU-DHL-5 and U2932) and a 100 times less RNA was used as input in the NuGEN protocol compared to Ambion protocol  Click here for file
Genes (6): MGST1 NSD2 PPIA PRDM1 TBP XBP1
